Paper: PMC5245149
Source: Rummagene, which extracts columns of genes from supplementary tables. Genes are given as human symbols even where the study used another organism, and not in the table's order.

Column: ol-13-01-0222.nxml--Name
Caption: cell apoptosis. GO category analysis suggested that 57 factors were associated with cell proliferation (**Table I**)  Factors associated with cell proliferation detected using the ChIP-Chip assayADAMTS8IL-8CDK4MXI1NSE1DBPPLEKHK1IL-13MIFITGB1AP2B1PA2G4NSIL-6RPPAP2AMUC2CXCL10DNAJA2TSHRBCL2PTNHOXA3MCM7M6PRCDK5RFPLTAIL-2FOSL1HES1ING1TIMP1INSIG1TRIP15F-LANaCRIP1MNTTIMP2CAV2PTK2BPOU1F1TP53I11DD5EPS15EFNB1TRIM35CD81FGAMYCNBTG2TSG101BTG3PURBHPRT1MYCNUP62
Genes (52): ADAMTS8, AP2B1, BCL2, BTG2, BTG3, CAV2, CD81, CDK4, CDK5, COPS2, CRIP1, CXCL10, DBP, DERL2, DNAJA2, EFNB1, EPS15, FGA, FOSL1, HES1, HOXA3, HPRT1, IL13, IL2, IL6R, ING1, INSIG1, ITGB1, LTA, M6PR, MCM7, MIF, MNT, MUC2, MXI1, MYC, MYCN, NUP62, PA2G4, PLPP1, POU1F1, PTK2B, PTN, PURB, RTKN2, TIMP1, TIMP2, TP53I11, TRIM35, TSG101, TSHR, UBR5
